Gene lists read by software from the paper's tables and supplementary files (Rummagene). Names were converted to human gene symbols, whatever the organism studied; row order is not kept.

Genes (1178): AAGAB, AARSD1, AATF, ABCA4, ABL2, ACD, ACHE, ACTA1, ACTL8, ADAM32, ADAMTS1, ADGRL2, ADHFE1, ADISSP, ADM5, ADSL, AGAP6, AGER, AHSA1, AIMP1, AK5, AK6, ALCAM, ALDH1A1, ALDOA, ALDOC, ALG6, ALG8, ALYREF, AMH, AMPH, AMY2B, ANAPC4, ANGPTL4, ANKHD1, ANKRD1, ANKRD13D, ANKS3, ANP32B, ANXA1, ANXA2, ANXA5, ANXA8L1, AOC2, AOC3, AP1S2, APIP, APOA1, APOO, AREG, ARHGAP24, ARL4A, ARL5B, ARL6IP1, ARL6IP4, ARPC4, ARPC5L, ARV1, ASAH2B, ASCC1, ASCC2, ASGR1, ASNSD1, ATAD3A, ATAD3B, ATF5, ATF7-NPFF, ATG5, ATP5F1C, ATP5F1D, ATP5MK, ATP5PB, ATP5PF, ATP5PO, ATP6V0E1, ATP6V1D, ATXN10, ATXN7L2, AUP1, AURKAIP1, AVEN, AXL, BAAT, BACE2, BARX1, BASP1, BATF3, BCCIP, BCLAF3, BCO2, BDNF, BFSP1, BIRC3, BLM, BMP6, BMS1, BNIPL, BOP1, BRD7, BRICD5, BRIX1, BRMS1, BTF3, BTG4, BUD23, BUD31, C11orf96, C18orf21, C1D, C1QBP, C1QTNF12, C1orf162, C2orf76, C3orf62, C6orf141, C8orf76, C9orf78, CA8, CABLES1, CABP7, CADM1, CALCOCO2, CARD9, CARMIL2, CATSPERQ, CAV1, CCDC12, CCDC150, CCDC17, CCDC43, CCDC59, CCDC66, CCDC81, CCDC86, CCER2, CCN1, CCNB1IP1, CCND1, CCNL1, CCT2, CCT4, CCT5, CCT6A, CCT8, CD14, CD320, CD44, CDC123, CDC16, CDC26, CDC37, CDCA7L, CDH2, CDH7, CDK11A, CDK3, CDK5RAP3, CDK7, CDV3, CENATAC, CENPT, CEP15, CEP20, CETN2, CFAP251, CFAP36, CFDP1, CFL1, CFP, CGRRF1, CHCHD7, CHGA, CHRDL1, CHST7, CISD2, CITED1, CLASRP, CLCF1, CLCN2, CLDND1, CLN5, CLNS1A, CLU, CMSS1, CNKSR1, CNOT10, COCH, COL11A2, COL16A1, COL17A1, COL7A1, COMMD1, COP1, COPB1, COPB2, COPE, COPG2, COPS2, COPS3, COPS4, COQ3, COTL1, COX16, COX7B, COX7B2, CPA4, CPA6, CPAP, CPED1, CPNE7, CPT1B, CRACDL, CROT, CRYGS, CRYZ, CSAG1, CSE1L, CSNK2B, CSRP1, CTAG2, CTDNEP1, CTNNAL1, CTNND2, CTSC, CTSK, CWC15, CWC22, CWC25, CXCL12, CYB5R2, CYP27B1, CYP2D6, CYP2J2, DAP3, DAW1, DCAF13, DCAF4L1, DCP1B, DDRGK1, DDX1, DDX10, DDX47, DDX49, DDX50, DDX51, DHRS4L2, DHX37, DIO3, DKC1, DLX5, DLX6, DMPK, DNAH14, DNAH5, DNAJA1, DNAJC1, DNAJC10, DNAJC2, DNAJC25, DNAJC7, DNAJC9, DND1, DOK3, DPCD, DPH7, DPP7, DPPA2, DPYSL3, DRAP1, DRG1, DUS1L, DUS3L, DUSP12, DUSP2, EBI3, EBNA1BP2, ECD, ECM1, ECSIT, EDN1, EDN2, EEF1A1, EEF1AKMT1, EEF1E1, EFNA5, EGLN3, EIF1, EIF2A, EIF2B2, EIF2B3, EIF2S1, EIF3B, EIF3CL, EIF3E, EIF3G, EIF3I, EIF3M, EIF4A1, EIF4A2, EIF4E, EIF5, EIF5A, EIF5AL1, EIF5B, ELF3, ELMO1, ELMO3, ELOC, ELOF1, ELP2, EMB, EMC2, EME2, EMP1, ENTREP2, EPB41L3, EPHA6, EPHX3, EPO, EPRS1, ERAS, ERCC6L, EREG, ERO1A, ERP44, ERVMER34-1, ESD, ETF1, EXOSC7, EXOSC8, EXOSC9, EYA2, FABP5, FAF1, FAM133A, FAM162A, FAM174C, FAM180B, FAM204A, FAM209A, FAM209B, FAM89B, FANCI, FAR1, FARSB, FBL, FCER1G, FDX1, FERMT1, FERMT3, FERRY3, FGD2, FGF1, FGFBP3, FGG, FIP1L1, FIRRM, FKBP11, FKBP4, FKTN, FLRT2, FMR1NB, FNTA, FOS, FOSL1, FOXF2, FRG1, FUNDC1, FUNDC2, GABRA5, GADD45A, GADD45B, GAGE2A, GAL, GALNT14, GALNT17, GARIN1A, GATA6, GDI2, GDPD3, GEMIN6, GFRA2, GGH, GLA, GLI3, GLRX3, GLT1D1, GMDS, GMPS, GNAL, GNB3, GNG11, GNL2, GNL3, GNRH1, GNRH2, GOLGA8B, GORAB, GPATCH4, GPD1, GPHRA, GPHRB, GPN1, GPT, GRB14, GRIK2, GRSF1, GSTO1, GTF2E2, GTF2F2, GTF3A, GTF3C3, GTF3C6, HACL1, HAL, HAT1, HAUS1, HAUS7, HBEGF, HBZ, HDAC10, HDAC2, HDDC2, HES4, HES7, HEXB, HEY2, HHIP, HIGD1A, HIRA, HLA-DOB, HLX, HMGA1, HMGB1, HMGB3, HMGN1, HMGN2, HMGN5, HMOX1, HNRNPA1L2, HNRNPA1L3, HNRNPH3, HOATZ, HOOK1, HOXA11, HOXB6, HOXB9, HPX, HRAS, HS3ST3A1, HSP90AA1, HSP90AB1, HSPA14, HSPA1A, HSPA4, HSPA6, HSPA8, HSPA9, HSPB1, HSPBP1, HSPD1, HSPE1, HUS1B, HYI, IER3, IFFO1, IFRD1, IFT57, IGBP1, IGF1R, IGFBP2, IGFBP3, IGFBP4, IK, IL12A, IL17RE, IL18, IL20RB, IL32, ILF2, ILKAP, INO80C, INTS10, INTS12, IPO11, IPO4, IPO8, IPPK, ITGA10, ITGB1BP2, ITGB3BP, ITGBL1, JAGN1, JKAMP, JMJD6, KARS1, KAT2A, KCNAB3, KCNIP2, KCNJ14, KCNJ8, KCNK1, KCNK3, KCNK7, KCNMA1, KCNMB3, KCNN4, KIN, KIZ, KLF16, KLHDC8A, KLK14, KLK5, KRT17, KRT18, KRT4, KRT8, KRTCAP3, KTI12, L3MBTL4, LAG3, LAMA1, LAP3, LAT, LAT2, LBP, LCAT, LCMT1, LDHB, LEAP2, LEO1, LGALS3BP, LHFPL6, LHX3, LIAS, LIF, LIME1, LIMS2, LINS1, LLPH, LOC102724428, LOC102724594, LRCH2, LRRC38, LRRC39, LRRC49, LRRC8C, LRRN4CL, LSM1, LSM3, LSMEM1, LTA4H, LTB4R, LTV1, LUC7L, LY6G5B, LY6G6C, LYAR, LYL1, LYNX1, LYPD1, LYSET, MAB21L2, MAGEA12, MALSU1, MAMDC4, MAP2K2, MAP2K4, MAP7D3, MARCHF4, MASP2, MAT2A, MBIP, MCOLN2, MDFIC, MED10, MED27, MED6, MED7, MEIOB, METAP2, MFAP5, MIDN, MIIP, MINDY4, MIOS, MITD1, MIX23, MKLN1, MMAA, MMP1, MMP10, MMP2, MMP25, MMP9, MNAT1, MOB4, MPHOSPH10, MRFAP1, MROH6, MRPL1, MRPL13, MRPL32, MRPL33, MRPL35, MRPL39, MRPL47, MRPL48, MRPS35, MRPS6, MRRF, MRS2, MSANTD1, MSRA, MSX2, MTARC2, MTERF1, MTHFD1L, MUC15, MYCBP, MYCT1, MYDGF, MYG1, MYL12A, MYL12B, MYL9, MYNN, MYO10, MYOF, N4BP2L2, NAA10, NALCN, NAP1L1, NAPG, NAPRT, NCAPG, NCBP1, NCLN, NDN, NDUFA9, NDUFAF4, NDUFAF5, NDUFB3, NDUFS5, NDUFS6, NDUFV2, NEDD4, NEFH, NEK3, NFKB2, NFKBIB, NFU1, NGDN, NIFK, NIP7, NLRC3, NLRX1, NME1, NME2, NME7, NNMT, NOC2L, NOC3L, NOC4L, NOG, NOL10, NOL7, NOL8, NOP16, NOP56, NOP58, NOPCHAP1, NPFFR2, NPIPA1, NPIPA3, NPIPA5, NPIPB11, NPIPB15, NPIPB5, NPIPB6, NPM1, NPPB, NPR1, NPW, NR3C1, NRDC, NRIP1, NRN1, NSA2, NTAQ1, NUCLEOLIN, NUDC, NUDCD1, NUDT15, NUFIP1, NUP37, NUP88, OCIAD2, ODC1, OGFOD1, OLIG2, OR56A3, ORC3, ORC5, ORMDL1, OSBPL7, OVGP1, OXCT1, OXTR, P2RX5, PA2G4, PABPC1, PABPC1L, PABPC4, PADI1, PADI2, PAGE1, PAGE5, PAICS, PAK1IP1, PAQR6, PARL, PARM1, PARN, PARP8, PAX1, PAX5, PBDC1, PCBP2, PCGF5, PCOLCE2, PCSK7, PDCD10, PDCD5, PDCL3, PDIA2, PDIA3, PDPN, PDSS1, PES1, PFDN4, PFN1, PHF10, PHF11, PHKA1, PHKG1, PHKG2, PHLDA2, PI3, PIM1, PINX1, PLAAT1, PLAC8L1, PLCB4, PLK2, PLOD3, PLRG1, PLSCR1, PLXDC2, PMF1, PNPT1, POC5, POGLUT1, POLE2, POLE4, POLR1C, POLR1D, POLR2K, POLR2L, POLR3G, POMP, POP4, PPA1, PPIB, PPIF, PPIH, PPM1G, PPP1CC, PPP1R14C, PPP1R15A, PPP2CA, PPP2R2A, PPP3R1, PPWD1, PQBP1, PRDM1, PRDX1, PRELID1, PRIM2, PROK2, PRPF3, PRR22, PRTN3, PSD3, PSMA1, PSMA2, PSMA3, PSMA4, PSMA5, PSMC1, PSMC3IP, PSMC5, PSMD1, PSMD6, PSME3, PSMG1, PTDSS2, PTP4A2, PTPN2, PTPN6, PTPRM, PTPRO, PTRH2, PTS, PUM3, PUS1, PUS3, PWP1, PXDN, QTRT1, RAB13, RAB25, RAB5C, RABEP2, RABEPK, RABGGTB, RAD51C, RADX, RAN, RANBP1, RANBP17, RAP1A, RAP1B, RAP1GDS1, RARB, RARS1, RARS2, RBIS, RBM34, RBM39, RBM5, RBM6, RBMS3, RBPMS, RBX1, REC8, REXO2, RFC4, RFNG, RFTN1, RGS16, RGS20, RGS4, RGS5, RHBDL1, RHPN1, RIC3, RIN1, RIOK2, RND3, RNF128, RNF217, RP9, RPF2, RPL14, RPL21, RPL22L1, RPL23A, RPL24, RPL26, RPL35A, RPL36, RPL36A, RPL36AL, RPL38, RPL39, RPL6, RPL7, RPL9, RPP14, RPP21, RPS10, RPS13, RPS17, RPS19BP1, RPS23, RPS24, RPS26, RPS27, RPS27A, RPS3A, RPS4X, RPUSD1, RRP1, RRP12, RRP9, RSL1D1, RTL1, RTN4IP1, RTN4RL1, RTRAF, RUNX1, RWDD1, S100A10, S100A11, S100A13, S100A14, S100A16, S100A2, S100A3, SAAL1, SACK1E, SAMD1, SAMD11, SAPCD1, SART1, SAXO6, SBSN, SCFD1, SCFD2, SCG2, SCUBE2, SDC4, SDHAF2, SEC22A, SEC61G, SEM1, SEMA3E, SEMA5A, SEPTIN12, SERPINB8, SERPINE1, SERTAD1, SERTAD4, SESN1, SET, SETMAR, SF3A3, SFN, SGCG, SGF29, SGSM3, SH2D4A, SIRAL1, SIRT7, SKP1, SLC19A1, SLC22A1, SLC23A3, SLC25A21, SLC25A27, SLC25A3, SLC25A45, SLC26A6, SLC30A1, SLC38A6, SLC3A2, SLC52A2, SLCO3A1, SLF1, SLIRP, SLU7, SMAD7, SMG9, SMN2, SMOC2, SMOX, SMPX, SMS, SNAPC1, SNAPC2, SNAPC4, SNRPA, SNRPA1, SNRPB2, SNRPE, SNX5, SOCS3, SOHLH2, SOX15, SOX7, SPART, SPEM2, SPIB, SPINK5, SPNS1, SPOCK2, SPP1, SPTBN5, SRI, SRM, SRPRB, SRRD, SRRM5, SRRT, SSBP1, SSC5D, STAC3, STAMBPL1, STIMATE-MUSTN1, STING1, STK31, STRA6, STUB1, STX8, SUCLG1, SUGT1, SUPV3L1, SURF2, SUSD1, SWSAP1, SYNM, SYTL2, TAF11L11, TAF9, TAMM41, TARDBP, TATDN1, TBC1D30, TBC1D3L, TBX3, TCAP, TCF15, TCP1, TDRD12, TDRD3, TDRD6, TELO2, TENT5A, TERT, TEX10, TEX30, TFPI, TGFBI, TGFBR2, TGFBR3L, TGM1, THADA, THOC1, THOC7, THY1, THYN1, TIAL1, TIMCC, TIMM23, TIMP1, TMED6, TMED9, TMEM126A, TMEM138, TMEM156, TMEM158, TMEM171, TMEM178A, TMEM242, TMEM81, TMEM86B, TMEM9B, TMPRSS5, TMPRSS9, TMSB10, TMSB4X, TNFRSF12A, TNFRSF1A, TNFRSF4, TOMM22, TOMM40, TOMM5, TOP1MT, TOPORS, TP53AIP1, TPM1, TPM2, TPRKB, TRABD2A, TRAPPC4, TRIM13, TRIM28, TRIM72, TRIML2, TRIP4, TRIP6, TRIT1, TRMT1, TRMT13, TRMT61A, TRMU, TRPM2, TSC22D4, TSHZ3, TSLIG1, TSR1, TSR3, TSSC4, TTC1, TTC27, TUNAR, TWIST2, TXN, TXNDC12, TXNRD2, U2AF1, U2AF1L4, UAP1, UBAP1L, UBE2M, UBE2S, UBXN8, UCHL3, ULK4, UQCRB, UQCRC2, USP12, USP15, USP44, UTP15, UTP6, UXT, VAV3, VCX3B, VDAC2, VGF, VIM, VMA12, VPS45, VPS4A, VRK1, WASHC1, WDR19, WDR46, WDR70, WDR74, WDR75, WNT7B, WT1, XRCC4, XRCC5, YIPF1, YJEFN3, YJU2, YWHAE, ZCCHC7, ZDHHC11, ZDHHC6, ZFAND2A, ZFR2, ZGLP1, ZGRF1, ZIC2, ZMAT2, ZNF10, ZNF211, ZNF227, ZNF266, ZNF30, ZNF32, ZNF320, ZNF334, ZNF433, ZNF462, ZNF502, ZNF512, ZNF544, ZNF559, ZNF57, ZNF581, ZNF583, ZNF593, ZNF622, ZNF692, ZNF695, ZNF799, ZNG1F, ZNRD2, ZPR1, ZRSR2, ZSCAN26, ZYX
Column: jcav12p5181s1.xlsx-工作表3-AccID
Caption: Supplementary data  Click here for additional data file

Genes (1180): AAGAB, AARSD1, AATF, ABCA4, ABL2, ACD, ACHE, ACTA1, ACTL8, ADAM32, ADAMTS1, ADGRL2, ADHFE1, ADISSP, ADM5, ADSL, AGAP6, AGER, AHSA1, AIMP1, AK5, AK6, ALCAM, ALDH1A1, ALDOA, ALDOC, ALG6, ALG8, ALYREF, AMH, AMPH, AMY2B, ANAPC4, ANGPTL4, ANKHD1, ANKRD1, ANKRD13D, ANKS3, ANP32B, ANXA1, ANXA2, ANXA5, AOC2, AOC3, AP1S2, APIP, APOA1, APOO, AREG, ARHGAP24, ARL4A, ARL5B, ARL6IP1, ARL6IP4, ARPC4, ARPC5L, ARV1, ASAH2B, ASCC1, ASCC2, ASGR1, ASNSD1, ATAD3A, ATAD3B, ATF5, ATG5, ATP5F1C, ATP5F1D, ATP5MK, ATP5PB, ATP5PF, ATP5PO, ATP6V0E1, ATP6V1D, ATXN10, ATXN7L2, AUP1, AURKAIP1, AVEN, AXL, BAAT, BACE2, BARX1, BASP1, BATF3, BCCIP, BCLAF3, BCO2, BDNF, BFSP1, BIRC3, BLM, BMP6, BMS1, BNIPL, BOP1, BRD7, BRICD5, BRIX1, BRMS1, BTF3, BTG4, BUD23, BUD31, C11orf96, C18orf21, C1D, C1QBP, C1QTNF12, C1orf162, C2orf76, C3orf62, C6orf141, C8orf76, C9orf78, CA8, CABLES1, CABP7, CADM1, CALCOCO2, CARD9, CARMIL2, CATSPERQ, CAV1, CCDC12, CCDC150, CCDC17, CCDC43, CCDC59, CCDC66, CCDC81, CCDC86, CCER2, CCN1, CCNB1IP1, CCND1, CCNL1, CCT2, CCT4, CCT5, CCT6A, CCT8, CD14, CD320, CD44, CDC123, CDC16, CDC26, CDC37, CDCA7L, CDH2, CDH7, CDK11A, CDK3, CDK5RAP3, CDK7, CDV3, CENATAC, CENPT, CEP15, CEP20, CETN2, CFAP251, CFAP36, CFDP1, CFL1, CFP, CGRRF1, CHCHD7, CHGA, CHRDL1, CHST7, CISD2, CITED1, CLASRP, CLCF1, CLCN2, CLDND1, CLN5, CLNS1A, CLU, CMSS1, CNKSR1, CNOT10, COCH, COL11A2, COL16A1, COL17A1, COL7A1, COMMD1, COP1, COPB1, COPB2, COPE, COPG2, COPS2, COPS3, COPS4, COQ3, COTL1, COX16, COX7B, COX7B2, CPA4, CPA6, CPAP, CPED1, CPNE7, CPT1B, CRACDL, CROT, CRYGS, CRYZ, CSAG1, CSE1L, CSNK2B, CSRP1, CTAG2, CTDNEP1, CTNNAL1, CTNND2, CTSC, CTSK, CWC15, CWC22, CWC25, CXCL12, CYB5R2, CYP27B1, CYP2D6, CYP2D7, CYP2J2, DAP3, DAW1, DCAF13, DCAF4L1, DCP1B, DDRGK1, DDX1, DDX10, DDX47, DDX49, DDX50, DDX51, DHRS4L2, DHX37, DIO3, DISP1, DKC1, DLX5, DLX6, DMPK, DNAH14, DNAH5, DNAJA1, DNAJC1, DNAJC10, DNAJC2, DNAJC25, DNAJC7, DNAJC9, DND1, DOK3, DPCD, DPH7, DPP7, DPPA2, DPYSL3, DRAP1, DRG1, DUS1L, DUS3L, DUSP12, DUSP2, EBI3, EBNA1BP2, ECD, ECM1, ECSIT, EDN1, EDN2, EEF1A1, EEF1AKMT1, EEF1E1, EFNA5, EGLN3, EIF1, EIF2A, EIF2B2, EIF2B3, EIF2S1, EIF3B, EIF3CL, EIF3E, EIF3G, EIF3I, EIF3M, EIF4A1, EIF4A2, EIF4E, EIF5, EIF5A, EIF5AL1, EIF5B, ELF3, ELMO1, ELMO3, ELOC, ELOF1, ELP2, EMB, EMC2, EME2, EMP1, ENTREP2, EPB41L3, EPHA6, EPHX3, EPO, EPRS1, ERAS, ERCC6L, EREG, ERO1A, ERP44, ERVMER34-1, ESD, ETF1, EXOSC7, EXOSC8, EXOSC9, EYA2, FABP5, FAF1, FAM133A, FAM162A, FAM174C, FAM180B, FAM204A, FAM209A, FAM209B, FAM89B, FANCI, FAR1, FARSB, FBL, FCER1G, FDX1, FERMT1, FERMT3, FERRY3, FGD2, FGF1, FGFBP3, FGG, FIP1L1, FIRRM, FKBP11, FKBP4, FKTN, FLRT2, FMR1NB, FNTA, FOS, FOSL1, FOXF2, FRG1, FUNDC1, FUNDC2, GABRA5, GADD45A, GADD45B, GAGE2A, GAL, GALNT14, GALNT17, GARIN1A, GATA6, GDI2, GDPD3, GEMIN6, GFRA2, GGH, GLA, GLI3, GLRX3, GLT1D1, GMDS, GMPS, GNAL, GNB3, GNG11, GNL2, GNL3, GNRH1, GNRH2, GOLGA8B, GORAB, GPATCH4, GPD1, GPHRA, GPHRB, GPN1, GPT, GRB14, GRIK2, GRSF1, GSTO1, GTF2E2, GTF2F2, GTF3A, GTF3C3, GTF3C6, HACL1, HAL, HAT1, HAUS1, HAUS7, HBEGF, HBZ, HDAC10, HDAC2, HDDC2, HES4, HES7, HEXB, HEY2, HHIP, HIGD1A, HIRA, HLA-DOB, HLX, HMGA1, HMGB1, HMGB3, HMGN1, HMGN2, HMGN5, HMOX1, HNRNPA1L2, HNRNPH3, HOATZ, HOOK1, HOXA11, HOXB6, HOXB9, HPX, HRAS, HS3ST3A1, HSP90AA1, HSP90AB1, HSPA14, HSPA1A, HSPA4, HSPA6, HSPA8, HSPA9, HSPB1, HSPBP1, HSPD1, HSPE1, HUS1B, HYI, IER3, IFFO1, IFRD1, IFT57, IGBP1, IGF1R, IGFBP2, IGFBP3, IGFBP4, IK, IL12A, IL17RE, IL18, IL20RB, IL32, ILF2, ILKAP, INO80C, INTS10, INTS12, IPO11, IPO4, IPO8, IPPK, ITGA10, ITGB1BP2, ITGB3BP, ITGBL1, JAGN1, JKAMP, JMJD6, KARS1, KAT2A, KCNAB3, KCNIP2, KCNJ14, KCNJ8, KCNK1, KCNK3, KCNK7, KCNMA1, KCNMB3, KCNN4, KIN, KIZ, KLF16, KLHDC8A, KLK14, KLK5, KRT17, KRT18, KRT4, KRT8, KRTCAP3, KTI12, L3MBTL4, LAG3, LAMA1, LAP3, LAT, LAT2, LBP, LCAT, LCMT1, LDHB, LEAP2, LEO1, LGALS3BP, LHFPL6, LHX3, LIAS, LIF, LIME1, LIMS2, LINS1, LLPH, LOC102724428, LOC102724594, LRCH2, LRRC38, LRRC39, LRRC49, LRRC8C, LRRN4CL, LSM1, LSM3, LSMEM1, LTA4H, LTB4R, LTV1, LUC7L, LY6G5B, LY6G6C, LYAR, LYL1, LYNX1, LYPD1, LYSET, MAB21L2, MAGEA12, MALSU1, MAMDC4, MAP2K2, MAP2K4, MAP7D3, MARCHF4, MASP2, MAT2A, MBIP, MCOLN2, MDFIC, MED10, MED27, MED6, MED7, METAP2, MFAP5, MIDN, MIIP, MINDY4, MIOS, MITD1, MIX23, MKLN1, MMAA, MMP1, MMP10, MMP2, MMP25, MMP9, MNAT1, MOB4, MPHOSPH10, MRFAP1, MROH6, MRPL1, MRPL13, MRPL32, MRPL33, MRPL35, MRPL39, MRPL47, MRPL48, MRPS35, MRPS6, MRRF, MRS2, MSANTD1, MSRA, MSX2, MT-ND2, MT-ND6, MTARC2, MTERF1, MTHFD1L, MUC15, MYCBP, MYCT1, MYDGF, MYG1, MYL12A, MYL12B, MYL9, MYNN, MYO10, MYOF, N4BP2L2, NAA10, NALCN, NAP1L1, NAPG, NAPRT, NCAPG, NCBP1, NCLN, NDN, NDUFA9, NDUFAF4, NDUFAF5, NDUFB3, NDUFS5, NDUFS6, NDUFV2, NEDD4, NEFH, NEK3, NFKB2, NFKBIB, NFU1, NGDN, NIFK, NIP7, NLRC3, NLRX1, NME1, NME2, NME7, NNMT, NOC2L, NOC3L, NOC4L, NOG, NOL10, NOL7, NOL8, NOP16, NOP56, NOP58, NOPCHAP1, NPFFR2, NPIPA1, NPIPA3, NPIPA5, NPIPB11, NPIPB15, NPIPB5, NPIPB6, NPM1, NPPB, NPR1, NPW, NR3C1, NRDC, NRIP1, NRN1, NSA2, NTAQ1, NUCLEOLIN, NUDC, NUDCD1, NUDT15, NUFIP1, NUP37, NUP88, OCIAD2, ODC1, OGFOD1, OLIG2, OR56A3, ORC3, ORC5, ORMDL1, OSBPL7, OVGP1, OXCT1, OXTR, P2RX5, PA2G4, PABPC1, PABPC1L, PABPC4, PADI1, PADI2, PAGE1, PAGE5, PAICS, PAK1IP1, PAQR6, PARL, PARM1, PARN, PARP8, PAX1, PAX5, PBDC1, PCBP2, PCGF5, PCOLCE2, PCSK7, PDCD10, PDCD5, PDCL3, PDIA2, PDIA3, PDPN, PDSS1, PES1, PFDN4, PFN1, PHF10, PHF11, PHKA1, PHKG1, PHKG2, PHLDA2, PI3, PIM1, PINX1, PLAAT1, PLAC8L1, PLCB4, PLK2, PLOD3, PLRG1, PLSCR1, PLXDC2, PMF1, PNPT1, POC5, POGLUT1, POLE2, POLE4, POLR1C, POLR1D, POLR2J3, POLR2K, POLR2L, POLR3G, POMP, POP4, PPA1, PPIB, PPIF, PPIH, PPM1G, PPP1CC, PPP1R14C, PPP1R15A, PPP2CA, PPP2R2A, PPP3R1, PPWD1, PQBP1, PRDM1, PRDX1, PRELID1, PRIM2, PROK2, PRORP, PRPF3, PRR22, PRTN3, PSD3, PSMA1, PSMA2, PSMA3, PSMA4, PSMA5, PSMC1, PSMC3IP, PSMC5, PSMD1, PSMD6, PSMD9, PSME3, PSMG1, PTDSS2, PTP4A2, PTPN2, PTPN6, PTPRM, PTPRO, PTRH2, PTS, PUM3, PUS1, PUS3, PWP1, PXDN, QTRT1, RAB13, RAB25, RAB5C, RABEP2, RABEPK, RABGGTB, RAD51C, RADX, RAN, RANBP1, RANBP17, RAP1A, RAP1B, RAP1GDS1, RARB, RARS1, RARS2, RBIS, RBM34, RBM39, RBM5, RBM6, RBMS3, RBPMS, RBX1, REC8, REXO2, RFC4, RFNG, RFTN1, RGS16, RGS20, RGS4, RGS5, RHBDL1, RHPN1, RIC3, RIN1, RIOK2, RND3, RNF128, RNF217, RP9, RPF2, RPL14, RPL21, RPL22L1, RPL23A, RPL24, RPL26, RPL35A, RPL36, RPL36A, RPL36AL, RPL38, RPL39, RPL6, RPL7, RPL9, RPP14, RPP21, RPS10, RPS13, RPS17, RPS19BP1, RPS23, RPS24, RPS26, RPS27, RPS27A, RPS3A, RPS4X, RPUSD1, RRP1, RRP12, RRP9, RSL1D1, RTL1, RTN4IP1, RTN4RL1, RTRAF, RUNX1, RWDD1, S100A10, S100A11, S100A13, S100A14, S100A16, S100A2, S100A3, SAAL1, SACK1E, SAMD11, SAPCD1, SART1, SAXO6, SBSN, SCFD1, SCFD2, SCG2, SCUBE2, SDC4, SDHAF2, SEC22A, SEC61G, SEM1, SEMA3E, SEMA5A, SEPTIN12, SERPINB8, SERPINE1, SERTAD1, SERTAD4, SESN1, SET, SETMAR, SF3A3, SFN, SGCG, SGF29, SGSM3, SH2D4A, SIRAL1, SIRT7, SKP1, SLC19A1, SLC22A1, SLC23A3, SLC25A21, SLC25A27, SLC25A3, SLC25A45, SLC26A6, SLC30A1, SLC38A6, SLC3A2, SLC52A2, SLCO3A1, SLF1, SLIRP, SLU7, SMAD7, SMG9, SMN2, SMOC2, SMOX, SMPX, SMS, SNAPC1, SNAPC2, SNAPC4, SNRPA, SNRPA1, SNRPB2, SNRPE, SNX5, SOCS3, SOHLH2, SOX15, SOX7, SPART, SPEM2, SPIB, SPINK5, SPNS1, SPOCK2, SPP1, SPTBN5, SRI, SRM, SRPRB, SRRD, SRRM5, SRRT, SSBP1, SSC5D, STAC3, STAMBPL1, STIMATE-MUSTN1, STING1, STK31, STRA6, STUB1, STX8, SUCLG1, SUGT1, SUPV3L1, SURF2, SUSD1, SWSAP1, SYNM, SYTL2, TAF9, TAMM41, TARDBP, TATDN1, TBC1D30, TBC1D3L, TBC1D7, TBX3, TCAP, TCF15, TCP1, TDRD12, TDRD3, TDRD6, TELO2, TENT5A, TERT, TEX10, TEX30, TFPI, TGFBI, TGFBR2, TGFBR3L, TGM1, THADA, THOC1, THOC7, THY1, THYN1, TIAL1, TIMCC, TIMM23, TIMP1, TMED6, TMED9, TMEM126A, TMEM138, TMEM156, TMEM158, TMEM171, TMEM178A, TMEM242, TMEM81, TMEM86B, TMEM9B, TMPRSS5, TMPRSS9, TMSB10, TMSB4X, TNFRSF12A, TNFRSF1A, TNFRSF4, TOMM22, TOMM40, TOMM5, TOP1MT, TOPORS, TP53AIP1, TPM1, TPM2, TPRKB, TRABD2A, TRAPPC4, TRIM13, TRIM28, TRIM72, TRIML2, TRIP4, TRIP6, TRIT1, TRMT1, TRMT13, TRMT61A, TRMU, TRPM2, TSC22D4, TSHZ3, TSLIG1, TSR1, TSR3, TSSC4, TTC1, TTC27, TUNAR, TWIST2, TXN, TXNDC12, TXNRD2, U2AF1, U2AF1L4, UAP1, UBAP1L, UBE2M, UBE2S, UBXN8, UCHL3, ULK4, UQCRB, UQCRC2, USP12, USP15, USP44, UTP15, UTP6, UXT, VAV3, VCX3B, VDAC2, VGF, VIM, VMA12, VPS45, VPS4A, VRK1, WASHC1, WDR19, WDR46, WDR70, WDR74, WDR75, WNT7B, WT1, XRCC4, XRCC5, YIPF1, YJEFN3, YJU2, YWHAE, ZCCHC7, ZDHHC11, ZDHHC6, ZFAND2A, ZFR2, ZGLP1, ZGRF1, ZIC2, ZMAT2, ZNF10, ZNF211, ZNF227, ZNF266, ZNF30, ZNF32, ZNF320, ZNF334, ZNF433, ZNF462, ZNF502, ZNF512, ZNF544, ZNF559, ZNF57, ZNF581, ZNF583, ZNF593, ZNF622, ZNF692, ZNF695, ZNF799, ZNG1F, ZNRD2, ZPR1, ZRSR2, ZSCAN26, ZYX
Column: jcav12p5181s1.xlsx-工作表3-Symbol
Caption: Supplementary data  Click here for additional data file

Paper: PMC8317529 (part 2 of 5)
